Paper: PMC10743302
Gene lists read by software from the paper's tables and supplementary files (Rummagene). Names were converted to human gene symbols, whatever the organism studied; row order is not kept.

Column: genes-14-02207.nxml--Gene
Caption: 61 genes in this process (Figure 4A). The 10 highest-ranked DMRs are listed in **Table 3**  Top 10 differentially methylated regions (DMRs)TNXBRNF39MIR886DIP2CS100A13HLA-DPB1C6orf25
Genes (6): MPIG6B, RNF39, TNXB, HLA-DPB1, DIP2C, S100A13
